Paper: PMC10326600
Gene lists read by software from the paper's tables and supplementary files (Rummagene). Names were converted to human gene symbols, whatever the organism studied; row order is not kept.

Column: cd-22-1062_supplementary_table_s3_suppst3.pdf-0-Ab
Caption: Supplementary Table S3 lists the primers used for qPCR  Click here for additional data file
Genes (6): ASS1, CAD, OTC, PCNA, STAT3, TFAM
